Paper: PMC12729056
Gene lists read by software from the paper's tables and supplementary files (Rummagene). Names were converted to human gene symbols, whatever the organism studied; row order is not kept.

Column: 13073_2025_1584_MOESM1_ESM.docx-2-Top_20_features
Genes (19): KIF2B HSPG2 JAK2 SPTAN1 CHD4 COL1A1 CDKN2A EP300 TUBA3C VAV1 TP53 NCOA2 DYNC1H1 COL4A1 ERBB4 FBXW7 CAMK2B HLA-B CENPE

Column: 13073_2025_1584_MOESM1_ESM.docx-3-Top_20_features
Genes (19): GNAS BRCA2 CLTC CDK4 UBC COL4A3 CDKN2A TERF2 NRAS RPA3 ATR MAP2K1 NCOA1 COL1A2 RELA RANBP2 SHC1 EPHA7 PTPN11
